Paper: PMC8113081
Source: Rummagene, which extracts columns of genes from supplementary tables. Genes are given as human symbols even where the study used another organism, and not in the table's order.

Column: v1.xml-Table_1-Coordinates_in_AP_ML_DV
Genes (9): CBS CER1 HAP1 HIP1 MID1 MID2 MMP3 SYCP3 UBE2K
